Source: Rummagene, which extracts columns of genes from supplementary tables. Genes are given as human symbols even where the study used another organism, and not in the table's order.

Genes (7): ABCA1, HMGCR, LDLR, ABCG1, SCARB1, GAPDH, SREBF2
Column: ijms-23-15506.nxml--Target
Caption: we have previously described [24]. The primary antibodies used for immunoblotting are shown in **Table 2**  Antibodies used in immunoblottingGAPDHHMGCRLDLRSREBP-2APO-A1APO-BABCA1ABCG1SRB1Caveolin-1Goat Anti-MouseGoat Anti-Rabbit

Paper: PMC9779842
